Paper: PMC5887227 (part 1 of 2)
Gene lists read by software from the paper's tables and supplementary files (Rummagene). Names were converted to human gene symbols, whatever the organism studied; row order is not kept.

Column: 13059_2018_1426_MOESM6_ESM.xlsx-marker-cluster_1
Caption: (column) are ordered according to the pseudotime development. Genes are listed in Additional file **6**  Table S5. List of genes used in Fig. 4b for heatmap. (XLSX 38 kb)
Genes (1413): A2M ABCA1 ABHD4 ABI2 ABO ABTB2 ACE ACKR3 ACO1 ACP3 ACTA1 ACTB ACTC1 ACTG1 ACTG2 ADA ADAM11 ADAM12 ADAM19 ADAMTS1 ADAMTS12 ADAMTS18 ADAMTS19 ADAMTS2 ADAMTS9 ADCY1 ADCY10 ADGRA3 ADGRG6 ADGRL2 ADGRL3 ADGRL4 ADM ADORA2B AEBP1 AFAP1L2 AFF3 AFP AGAP1 AGL AGPAT2 AGPAT3 AHI1 AHNAK AHSG AK4 AKAP4 AKR1B10 AKR1B15 AKR1C3 AKR1D1 ALDH1A1 ALDH2 ALDOA ALDOC ALOX15 ALPK2 ALPK3 AMBP AMHR2 AMIGO2 AMOT AMPH ANG ANGPT1 ANGPT2 ANGPTL2 ANK2 ANKRD1 ANKRD55 ANKS1A ANO1 ANO3 ANO6 ANP32B ANTXR2 ANXA1 ANXA11 ANXA2 ANXA3 ANXA4 ANXA6 ANXA8 ANXA8L1 AOPEP AP1M1 AP1M2 AP2M1 APCDD1L APELA APLNR APOA1 APOA2 APOB APOBEC3C APOBEC3F APOBEC3G APOC1 APOC3 APOE APOM APRT AQP1 AQP3 ARCN1 ARF1 ARF4 ARHGAP15 ARHGAP28 ARHGAP29 ARHGAP31 ARHGAP42 ARHGAP6 ARHGDIB ARHGEF12 ARHGEF17 ARHGEF2 ARHGEF3 ARID3A ARID5B ARK2C ARL4C ARL4D ARPC2 ARSD ARSL ART5 ARX ASAP2 ASH2L ASPM ASXL3 ATAD5 ATF3 ATF7IP2 ATP1A2 ATP1B1 ATP7B AXIN2 B2M B4GALT1 B4GALT4 BACE1 BAD BAG2 BAG3 BAHCC1 BAIAP2L1 BAMBI BAZ2B BCO2 BET1L BGN BIN1 BLM BMP1 BMP2 BMP4 BMP6 BMP7 BMPER BMPR2 BNC1 BNC2 BNIP3 BOC BOK BPNT2 BPTF BRCA1 BRD2 BSPRY BTBD3 C14orf119 C21orf58 C6orf118 CA12 CA4 CAB39L CACHD1 CACNA1A CACNA1C CALCRL CALD1 CAMK2D CAPG CAPN1 CAPN2 CAPNS1 CARD10 CASP8AP2 CASZ1 CAV2 CAVIN4 CBLN1 CBLN2 CBX5 CCBE1 CCDC136 CCDC14 CCDC3 CCDC88A CCN1 CCN2 CCN4 CCND1 CCND3 CD164 CD300E CD99 CDC42EP2 CDC42EP3 CDH1 CDH10 CDH11 CDH13 CDH2 CDH3 CDH4 CDH6 CDK2AP2 CDK5RAP3 CDK6 CDKN1C CDKN2B CDON CDV3 CDX2 CEBPD CECR2 CELF2 CELF5 CELSR1 CENPF CEP290 CEP295 CEP78 CEP83 CEP85L CERKL CFC1 CGNL1 CHD1 CHD3 CHGA CHIC2 CHRNA3 CHST9 CIB1 CISD3 CIT CLCN5 CLDN1 CLDN19 CLDN7 CLDND1 CLEC10A CLEC1B CLIP4 CLSPN CLSTN2 CMTM6 CMTM7 CNIH3 CNKSR3 CNTNAP2 CNTRL COBLL1 COL11A2 COL18A1 COL1A1 COL1A2 COL23A1 COL26A1 COL2A1 COL3A1 COL4A1 COL4A2 COL4A5 COL5A1 COL5A2 COL6A1 COL6A2 COL6A3 COL6A6 COL9A1 COLEC12 COLGALT2 COMMD5 COPB2 COPS6 CPE CPED1 CPXM1 CRABP1 CRABP2 CRB3 CREB3 CREB3L1 CREB3L2 CREB3L3 CRHBP CRIPTO CRISPLD2 CRYAB CRYM CSRNP1 CSRP1 CST1 CST3 CST4 CTDSP2 CTSB CTSD CTSL CTSV CUBN CUZD1 CXCL1 CXCL12 CXCR4 CYB5A CYGB CYP26A1 CYP27A1 CYP2S1 CYP46A1 CYP4X1 DAB2 DACH1 DACT3 DAD1 DAP DCN DCP1A DCX DDC DDHD1 DDR2 DENND2C DENND4C DEPDC7 DEPTOR DHCR7 DHRS3 DIO2 DKK1 DLC1 DLG2 DLK1 DLL1 DMBX1 DMKN DNAH2 DNAJC15 DNAJC22 DNMT1 DOCK10 DOCK3 DOK4 DOK6 DPEP1 DPF3 DPM2 DPP4 DPYSL2 DRD2 DRD4 DSC2 DSC3 DSG2 DSP DTX4 DUSP1 DUSP5 DUSP6 DYNAP DYNC2H1 DYNLL2 DYNLT3 DYSF E2F2 E2F7 ECE1 ECH1 ECI2 ECRG4 ECSCR EDARADD EDIL3 EDN1 EDNRA EFCC1 EFEMP2 EFHD1 EFNA1 EFNA5 EFNB2 EFNB3 EFR3B EGFLAM EGLN3 EGR1 EGR2 EHD2 EIF4EBP1 EIF5A ELMO1 EML1 EMP2 EMX2 ENC1 ENDOD1 ENTPD3 EOGT EPAS1 EPCAM EPHA4 EPHA7 EPHB1 EPOP EPOR EPS8L2 EPSTI1 ERBB3 ERBB4 ERP27 ERRFI1 ERVH48-1 ESRP1 ETV2 EVX1 EXT1 EZH2 EZR F10 F2 F2RL2 F7 FABP1 FAM114A1 FAM3B FAM89A FANCI FAT1 FAT3 FBLIM1 FBLN1 FBN1 FBN2 FCN3 FDFT1 FEZF2 FGA FGB FGD6 FGF19 FGFR2 FGG FHL3 FIBIN FIGN FILIP1 FKBP14 FKBP9 FLI1 FLNB FLNC FLRT2 FLT1 FMOD FN1 FNDC3B FNIP2 FOS FOSB FOSL2 FOXA2 FOXF1 FOXF2 FREM1 FRMD3 FRMD6 FRMPD4 FRZB FSHR FSIP2 FST FSTL1 FTCD FURIN FUS FZD10 FZD3 FZD4 GABRP GADD45G GAL GALNT10 GALNT6 GALP GAMT GASK1B GATA2 GATA3 GATA4 GATA5 GATA6 GBP4 GCGR GCK GDF15 GDF3 GFPT2 GFRA1 GFRA3 GFUS GGA1 GGT1 GHR GJA4 GJB1 GJC1 GLB1 GLCE GLI3 GLIPR2 GLRX GMPR GNAZ GNG11 GNG2 GPBAR1 GPC3 GPR155 GPR162 GPRC5C GPX2 GREB1L GREM1 GREM2 GRIK2 GRIN2B GRM3 GRP GSDMD GSN GSTA1 GSTA2 GSTO1 GSTP1 GUCY1A1 GUK1 GYG1 H2AC25 H2AJ H2AX HABP2 HACD1 HAND1 HAND2 HAPLN1 HAS2 HAX1 HDHD3 HECTD2 HECW2 HERC6 HERPUD1 HEY2 HGF HIGD1A HLA-DPB1 HLA-DRB1 HLA-DRB5 HLX HMGCS2 HMOX2 HNF1B HNF4A HNRNPA0 HNRNPH3 HOPX HOXA10 HOXA11 HOXA13 HOXA5 HOXA9 HOXB2 HOXB3 HOXB5 HOXB6 HOXB7 HOXB8 HOXC4 HOXC6 HOXC8 HOXC9 HPN HPX HS3ST1 HS3ST3A1 HS6ST2 HSD17B11 HSP90AA1 HSPA12A HSPH1 HTR1E HTRA1 ICA1 ID4 IDH1 IDO1 IFITM1 IFITM2 IFITM3 IGF1 IGF2 IGFBP3 IGFBP4 IGFBP5 IGFBP6 IGFBP7 IGSF10 IHH IKZF2 IL13RA1 IL17RD IL6R IL6ST ILDR2 ILF3 INHBA IRF1 IRS1 IRX1 ISL1 ITGA1 ITGA11 ITGA4 ITGA8 ITGA9 ITGAV ITGB5 ITLN2 ITM2A ITM2B ITM2C ITPR1 ITPR2 JAG1 JAK1 JCAD JDP2 JUN JUP KALRN KBTBD11 KCNJ16 KCNJ3 KCNK1 KCNK10 KCNMA1 KCNN3 KCNQ5 KCTD1 KCTD12 KDELR2 KDELR3 KDM6B KDM7A KDR KEL KIAA0040 KIAA1755 KIF18A KIF26B KIF5C KIFAP3 KITLG KLF1 KLF5 KLF6 KLF9 KMT2A KNTC1 KPNB1 KRT16 KRT18 KRT19 KRT8 KRTCAP3 KYNU LACTB LAD1 LAMA1 LAMB1 LAMC1 LAMC3 LBH LCK LCP1 LDB2 LDHA LDLR LEF1 LEMD1 LEPR LEPROT LFNG LGALS1 LGALS2 LGALS3 LGI1 LGR4 LGR5 LHFPL2 LHX1 LHX2 LHX9 LIFR LIM2 LIPG LMCD1 LMO4 LMX1A LOX LOXL4 LPGAT1 LRATD2 LRFN5 LRP10 LRP11 LRP1B LRP2 LRP4 LRRC2 LRRC32 LRRC49 LRRC8B LRRFIP1 LRRIQ1 LRRN3 LRRN4 LSAMP LUC7L3 LUM LYPD6 LYPD6B LYSMD2 MAGED1 MAGED2 MAN1A1 MAP2 MAPK10 MARCHF6 MARVELD3 MASP1 MATN2 MBNL2 MCF2L MCM10 MCM2 MCOLN3 MCRIP2 MDK MDM4 MEF2C MEIS1 MERTK MEX3A MFAP4 MFGE8 MFSD2A MGAT4B MGST2 MICAL2 MIDEAS MINAR1 MITF MLF2 MLLT10 MLLT3 MLXIPL MME MMP1 MMP10 MMP15 MMP2 MMP28 MMRN1 MMRN2 MMS22L MN1 MPC2 MPP1 MPZL1 MRAP2 MRC2 MRPL40 MRS2 MSI2 MSL1 MSMO1 MSRB1 MSX1 MT1E MT1G MT1H MT1M MTTP MXD4 MXRA5 MXRA7 MYADM MYBL1 MYBPC1 MYEF2 MYL10 MYL12A MYL12B MYL3 MYL4 MYL7 MYLIP MYLK MYLK3 MYO1D MYO3A MYO3B MYOCD MYOF MYOZ3 MYRF NAA16 NABP1 NABP2 NALF1 NASP NAV1 NAV2 NAV3 NBEA NBPF8 NCALD NCAM1 NCAN NCAPG NDFIP2 NDNF NDRG1 NDRG2 NDST4 NDUFS7 NEBL NECTIN2 NEDD4 NEK5 NEK6 NENF NEO1 NES NEXN NFATC1 NFIX NFKBIA NGFR NHERF1 NHLRC3 NICOL1 NID1 NID2 NIN NINJ1 NKD1 NLRP1 NME4 NODAL NOG NOS2 NOTCH3 NOVA1 NPNT NPPB NPR3 NPY NQO1 NR2F1 NR2F2 NR3C1 NRCAM NRG1 NRIP1 NRK NRP1 NRP2 NRXN3 NSD2 NSDHL NTRK2 NTS NUCKS1 OAF ODAM OLFML3 OLIG3 OMD ONECUT2 ORAI1 OSBPL10 OSBPL6 OSR2 OST4 OTX1 P2RY6 P3H2 P4HA1 P4HA2 PAG1 PAGE4 PALM PAN2 PAPLN PAPSS1 PARD6B PARP14 PARVA PAX2 PAX3 PAX6 PAX7 PBX3 PCDH17 PCDH8 PCDH9 PCED1B PCM1 PCOLCE PCYT2 PDE1B PDGFRA PDGFRB PDLIM1 PDLIM4 PDPN PDXK PDZK1 PDZRN3 PEG10 PEG3 PENK PEPD PFKP PFN1 PGA5 PGAP1 PGAP6 PGF PGM1 PGM5 PHACTR2 PHGDH PHIP PHLDB2 PID1 PIK3R1 PIN1 PIPOX PITX1 PITX2 PKIG PKNOX1 PKP2 PLA2G12B PLA2G4C PLAT PLCB4 PLD1 PLEKHA6 PLEKHG1 PLEKHG3 PLK2 PLK4 PLOD1 PLOD2 PLP1 PLPP2 PLPPR5 PLXNA2 PLXNC1 PMM1 PMP22 PNN PNRC1 PODXL POGLUT3 POLA1 POLR2C POLR2E POSTN POU3F2 PPARGC1A PPFIBP2 PPIC PPM1K PPP1R15A PPP1R9A PPT2 PRADC1 PRDM6 PRKCB PRKCE PRMT2IP PRNP PROCR PRODH2 PROM1 PRPF19 PRR13 PRR5 PRRT2 PRRX1 PRSS1 PRSS2 PRSS35 PSD3 PSTPIP2 PTCH1 PTGFRN PTGR3 PTK2B PTN PTTG1IP PTX3 PVR PXDC1 PXDN PXK PYCARD PYGO1 QSER1 RAB11FIP2 RAB17 RAB18 RAB20 RAB25 RAB31 RAB34 RAB37 RAC2 RALYL RAMP1 RARRES2 RASGRP3 RASIP1 RASSF6 RAX RBM20 RBM24 RBM47 RBMS3 RBP1 RBP4 RCAN3 REEP5 REEP6 RELN RESF1 REXO2 RFTN1 RFX4 RGN RGS1 RGS13 RGS2 RGS4 RGS5 RHOBTB3 RHOC RIC3 RIPOR2 RIPOR3 RNASE1 RNF128 RNF150 RNF157 RNF182 RNF24 RNFT2 ROBO1 ROR2 RPL22 RRBP1 RREB1 RRM1 RSPO2 RSPO3 RSPRY1 RTKN2 RUNX1T1 S100A10 S100A11 S100A13 S100A14 S100A16 S100A6 S1PR3 SACK1B SACK1F SACS SALL4 SAMD4A SASH1 SAT1 SBSPON SC5D SCAMP2 SCN1A SCRG1 SCUBE1 SCUBE2 SDC4 SDK2 SEC13 SEC23A SEC24D SELENOM SEMA3C SEMA3E SEMA6D SERINC3 SERINC5 SERPINB6 SERPINB9 SERPINE2 SERPINF2 SFPQ SGIP1 SGPP1 SH2D3A SH3GL3 SH3RF2 SHARPIN SHC3 SHD SHISA2 SHISAL2B SIAH2 SIGIRR SIPA1L2 SIRT2 SKIDA1 SLA SLC12A2 SLC16A5 SLC17A9 SLC18B1 SLC1A2 SLC22A3 SLC25A1 SLC25A20 SLC25A37 SLC27A3 SLC2A1 SLC2A13 SLC2A3 SLC35F1 SLC39A2 SLC39A4 SLC39A5 SLC40A1 SLC43A1 SLC4A7 SLC67A1 SLC7A2 SLC7A5 SLC7A7 SLCO2A1 SLCO2B1 SLIT1 SLIT2 SLIT3 SLN SLPI SMAD6 SMAD7 SMAD9 SMAGP SMARCA2 SMC4 SMLR1 SMOC1 SMOX SMPD1 SMPDL3A SNAI2 SNTG1 SNX3 SOAT2 SOBP SORCS1 SOX1 SOX11 SOX17 SOX5 SOX6 SOX9 SP5 SPACA3 SPAG5 SPARC SPART SPATA13 SPATS2L SPHK1 SPR SPSB1 SRA1 SRC SRGAP3 SRRM4 SSH1 SST ST3GAL1 ST3GAL5 ST3GAL6 ST6GAL2 ST6GALNAC3 ST7 ST8SIA1 STK17B STOX1 STOX2 STX18 STX3 STX8 SUCNR1 SULF1 SURF4 SVEP1 SYNE1 SYNE2 SYNE3 SYNGR1 SYT10 SYTL5 TAGLN2 TAGLN3 TAL1 TAPBP TARBP1 TBX3 TBX4 TCEA3 TCEAL9 TCF12 TCF21 TEAD1 TECRL TEK TERF2IP TES TEX264 TFAP2A TFAP2B TFAP2C TFPI2 TGFB1I1 TGFB2 TGFBI TGFBR3 TGM2 THBD THBS3 TIAM1 TIMM22 TIMP1 TKTL1 TLE2 TLE4 TLN2 TM4SF1 TM4SF18 TMEM132C TMEM141 TMEM144 TMEM185A TMEM200A TMEM37 TMEM51 TMEM54 TMEM88 TMEM92 TMEM98 TMOD1 TMT1A TNC TNFAIP3 TNFRSF12A TNFRSF19 TNFSF9 TNNI1 TNNT2 TOMM34 TOP2A TOX3 TPBG TPI1 TPM1 TPRG1L TPST1 TRDN TRH TRIL TRIM2 TRIM26 TRIM36 TRIM47 TRIM6 TRIM71 TRIML2 TRIOBP TRPA1 TRPM3 TRPM7 TRPV2 TSC22D3 TSHZ1 TSHZ3 TSLP TSPO TTC28 TTC39B TTL TTLL7 TTN TTR TUBB6 TUBG2 TXNIP UACA UAP1L1 UBE3D UBL4A UBL7 UGT2B7 UGT3A1 UGT3A2 UNC5C URAD USP49 VAMP5 VAMP8 VANGL2 VAPA VEGFA VEGFB VEGFC VGLL3 VIL1 VIM VLDLR VPS28 VTCN1 VTN VWA5A VWF WBP1L WFDC2 WIPF1 WLS WNK3 WNT10B WNT11 WNT2B WNT4 WNT5A WNT8B WSCD2 XRCC2 YIF1A YLPM1 YPEL1 YPEL5 ZAP70 ZBTB16 ZBTB18 ZC2HC1A ZC3HAV1 ZCCHC24 ZDHHC21 ZEB2 ZFHX3 ZFHX4 ZFPM2 ZGRF1 ZIC1 ZIC3 ZMIZ1 ZNF117 ZNF423 ZNF462 ZNF48 ZNF503 ZNF521 ZNF608 ZNF641 ZNF704 ZNF761 ZNRD2 ZNRF3 ZSCAN2 ZSWIM6

Column: 13059_2018_1426_MOESM6_ESM.xlsx-marker-cluster_2
Caption: (column) are ordered according to the pseudotime development. Genes are listed in Additional file **6**  Table S5. List of genes used in Fig. 4b for heatmap. (XLSX 38 kb)
Genes (370): AASS ABCA3 ABRACL ACOXL ACTN3 ADAM23 ADCYAP1R1 ADD2 ADGRL1 ADGRV1 AGPAT5 AIF1L ALG6 ALPL ANKRD35 ANO5 ANOS1 APLP1 AR ARFGEF3 ARRB2 ATCAY ATP6V1F ATP8A2 AUTS2 B3GAT1 BCAT1 BEND4 BMAL2 BMERB1 BNIPL BRSK2 BTBD17 C1orf94 C6orf141 CABYR CADM2 CAMK1D CAMKV CAPN6 CBR1 CCDC112 CCDC152 CCDC160 CCDC177 CCDC88C CCK CD200 CD47 CD74 CDCA7L CDH23 CDH9 CELSR2 CEND1 CENPU CENPW CFAP92 CHAF1A CHML CHRDL1 CHRNA5 CKS2 CLCN4 CLU CLYBL CNFN CNMD CNTN2 COCH COMMD10 COX7C CPT1C CRIP3 CROT CSMD2 CST6 CTNNA2 CUX2 CYP26C1 DBNDD1 DCLK1 DCUN1D4 DDR1 DEK DLGAP5 DMRTA1 DNER DNMT3B DPPA4 DPYSL3 DPYSL5 DRAXIN DTX1 ECEL1 EEF1E1 ELAVL2 ENHO ENO2 ERCC6L ERG28 ETV1 EVA1C FAM111B FAM117A FAM124A FAM131B FAM171B FANCD2 FEZ1 FEZF1 FGD4 FGF12 FGF2 FGFBP3 FHDC1 FHL1 FKBP5 FOXB1 FOXD3 FRMD5 FTL FUT9 FZD5 FZD7 GABRB3 GAL3ST3 GALNT17 GAP43 GARIN1B GASK1A GDAP1 GDPD2 GGCT GNG5 GPC4 GPM6B GPR143 GPR153 GPR176 GPR19 GRAMD1B GRB14 GRHL3 H1-1 HAAO HELLS HENMT1 HES6 HESX1 HLA-DOA HRK HSPE1 HTR3A IGFBP2 IGSF21 IGSF9 IGSF9B IMMP1L INA IRX2 ITGA6 JAKMIP2 JPH4 KCNG3 KCNS3 KIF1A KIF5A L1TD1 LAMP5 LARGE1 LARGE2 LASP1NB LGALS3BP LGI4 LHX5 LINGO1 LMO1 LPAR4 LPL LRAT LRIG1 LRP8 LRRC17 LRRC34 LUZP2 LYPD1 LYPD3 MAGI1 MAP6 MCM3 ME3 MGST1 MNS1 MPP2 MRPL11 MTCL1 MYO5C NDUFB1 NECTIN1 NEFM NELL2 NFASC NKAIN1 NKAIN4 NLGN3 NNAT NOP56 NOPCHAP1 NOVA2 NPDC1 NPTX1 NPTX2 NR6A1 NRIP3 NRXN2 NUP210 OCIAD2 ODAD2 OLFM3 OTX2 PAK1IP1 PAK3 PARD6A PARP1 PAWR PCDH1 PCDH11X PCLAF PCLO PDYN PHLDA2 PIMREG PLCH1 PLEKHB1 PLS1 PMEL PMS1 POLR3G POU3F1 PPA1 PPM1E PPP1R1A PPP2R2B PRDM14 PREX2 PRKG1 PRUNE2 PSAT1 PSIP1 PTPRO PTPRZ1 PYGL QTMAN RAB39A RBBP8 REEP2 RGMA RGS17 RHPN1 RLN2 RND2 RNF130 RPH3A RPL39L RPL6 RPS21 RRAGD RRS1 RTL8C RTN1 RTN3 S100B SALL2 SALL3 SBK1 SCAMP5 SCG5 SCGB3A2 SCNN1A SDC1 SEC14L4 SEL1L3 SEMA4D SEMA5B SEZ6 SFRP1 SFRP2 SH2D5 SH3BGRL3 SHROOM3 SIX3 SIX6 SKP1 SLAIN1 SLC13A3 SLC29A1 SLC38A1 SLC39A10 SLC6A15 SLC6A8 SLC7A1 SLC7A11 SLIRP SLITRK5 SMIM3 SNRPF SNRPG SNRPN SNTG2 SOX2 SOX21 SOX3 SPOCK1 SSBP2 SSTR2 ST6GALNAC5 ST8SIA3 STK33 STON2 SV2A SVIP SYT1 SYT11 TAFA5 TCEAL2 TCEAL7 TEX15 THBS2 TLL2 TMA7 TMEM108 TMEM132B TMSB15A TNFRSF11B TNNC2 TNNI3 TRDMT1 TRIM22 TRIM9 TRPC4 TRPM8 TSPAN33 TSPAN4 TTC29 TTLL6 TTYH1 TUBB2A TUBB2B TUNAR UBE2L6 UCHL1 UCP2 UNC5D USP44 VAT1L VRTN VSNL1 WDHD1 WDR35 WSCD1 ZIC2 ZIC5 ZMAT4 ZNF107 ZNF121 ZNF385D ZNF483 ZNF589 ZNF883

Column: 13059_2018_1426_MOESM6_ESM.xlsx-marker-cluster_3
Caption: (column) are ordered according to the pseudotime development. Genes are listed in Additional file **6**  Table S5. List of genes used in Fig. 4b for heatmap. (XLSX 38 kb)
Genes (203): A2M ADAM11 ADCY1 ADGRL2 AMPH ANK2 ANO3 ARHGAP15 ARK2C ARL4C ATP1A2 BLM BMP7 BPTF BRCA1 BTBD3 C21orf58 CACNA1A CASP8AP2 CBLN1 CBX5 CCND1 CDH4 CDH6 CECR2 CELF2 CELF5 CENPF CEP295 CEP78 CIT CLSPN CNTNAP2 CNTRL COL9A1 CRABP1 CRABP2 DCX DKK1 DLK1 DMBX1 DNMT1 DOCK3 DPYSL2 DRD4 E2F7 EDNRA EFNA5 EFR3B EGLN3 EML1 EMX2 ENC1 EPHB1 EPOP FANCI FAT1 FILIP1 FST FZD3 GALP GFRA1 GLI3 GPC3 GPR162 GREB1L GREM1 HS6ST2 IKZF2 IL17RD IRX1 ITGA4 JAG1 KBTBD11 KCNN3 KCTD1 KIF18A KIF5C LEMD1 LFNG LGI1 LHX2 LHX9 LIM2 LMO4 LMX1A LRP4 LRRC49 LRRC8B LRRN3 MAP2 MAPK10 MCF2L MCM10 MLLT10 MMS22L MN1 MYEF2 MYLK MYO3B NAA16 NABP2 NASP NAV3 NBEA NCAN NCAPG NDST4 NEBL NES NGFR NLRP1 NOG NOTCH3 NOVA1 NRCAM NRXN3 NSD2 OLIG3 OSBPL6 OTX1 PAPLN PAX2 PAX3 PAX6 PAX7 PEG10 PLK4 PLP1 PPP1R9A PRKCB PRPF19 PRRT2 PSD3 PTN PTX3 RAB11FIP2 RAX RIC3 RNF182 RNFT2 ROR2 RPL22 RRM1 RTKN2 SACS SCRG1 SCUBE1 SCUBE2 SDK2 SEMA3E SHC3 SHISA2 SKIDA1 SLC1A2 SLC35F1 SLIT1 SNTG1 SOBP SORCS1 SOX11 SOX9 SP5 SPATA13 SPHK1 SRGAP3 SRRM4 ST6GAL2 STOX1 STOX2 SYNE2 TFAP2A TFAP2B TFAP2C TLE4 TNFRSF19 TOX3 TRIM2 TRIM36 TRIM71 TTLL7 UBE3D UGT2B7 USP49 VANGL2 VGLL3 VWF WNT10B WNT4 WNT8B WSCD2 XRCC2 YPEL1 ZBTB18 ZDHHC21 ZFHX4 ZGRF1 ZIC1 ZIC3 ZNF423 ZNF48 ZNF521 ZNF608

Column: 13059_2018_1426_MOESM6_ESM.xlsx-marker-cluster_4
Caption: (column) are ordered according to the pseudotime development. Genes are listed in Additional file **6**  Table S5. List of genes used in Fig. 4b for heatmap. (XLSX 38 kb)
Genes (141): ABHD4 ACTB ACTG1 ADA ADORA2B AGPAT2 AK4 AKR1C3 ALDOC ALPK3 ANG ANXA11 ANXA3 AP1M1 AP2M1 ARF1 ARF4 ARPC2 B2M BAD BAG2 BAIAP2L1 BET1L BNIP3 BOK CAPG CAPNS1 CARD10 CCND3 CDC42EP2 CDC42EP3 CDH3 CHST9 CIB1 CMTM7 CNIH3 CREB3 CRYM CXCL1 CYB5A ECRG4 EPS8L2 FAM3B FHL3 GDF15 GFPT2 GLB1 GLCE GLRX GUK1 GYG1 HACD1 HERC6 HERPUD1 HEY2 HLA-DPB1 HLA-DRB1 HPN ITGB5 ITLN2 ITM2A ITM2C ITPR2 KDELR3 KRT18 LACTB LAMC3 LDB2 LDLR LGALS3 LMCD1 LRRC2 LRRFIP1 LYSMD2 MFGE8 MPC2 MPP1 MRAP2 MRS2 MT1E MT1M MYLIP NDUFS7 NECTIN2 NEK6 NENF NSDHL ORAI1 OSBPL10 PDLIM4 PDXK PGM1 PMM1 PRADC1 PRMT2IP PRR5 RAB17 RAB34 RAC2 REEP5 REEP6 REXO2 RIPOR2 S100A11 S100A16 SACK1F SEC13 SEC24D SELENOM SERPINB6 SHARPIN SIAH2 SLC16A5 SLC27A3 SLC2A1 SLC43A1 SLC7A5 SNX3 SPATS2L SPR STX8 SURF4 TAPBP TES TEX264 TFPI2 TIMP1 TLE2 TM4SF18 TMEM92 TMEM98 TOMM34 TRDN TRIM47 TRIM6 TSC22D3 TUBG2 UBL4A VAPA ZC3HAV1 ZSCAN2

Column: 13059_2018_1426_MOESM6_ESM.xlsx-marker-cluster_5
Caption: (column) are ordered according to the pseudotime development. Genes are listed in Additional file **6**  Table S5. List of genes used in Fig. 4b for heatmap. (XLSX 38 kb)
Genes (175): ABI2 ADAMTS19 ADGRA3 ADGRL3 AGAP1 AHI1 ARHGEF2 ARX ASAP2 ASPM ATAD5 AXIN2 BAHCC1 BAZ2B BOC BRD2 C6orf118 CACHD1 CASZ1 CAVIN4 CCDC136 CCDC14 CCDC88A CDH2 CDK5RAP3 CDON CDV3 CELSR1 CEP290 CEP83 CERKL CHD1 CHRNA3 CLDN1 CLEC10A CNKSR3 COL11A2 COL2A1 COLGALT2 CPE CPXM1 CXCR4 CYP46A1 DACH1 DDHD1 DLL1 DOCK10 DTX4 DYNC2H1 DYNLL2 E2F2 EDN1 EFCC1 EFNB2 EGR2 EPHA4 ERBB3 EZH2 FAT3 FEZF2 FIGN FRMD3 FSIP2 FUS FZD10 GGA1 GJC1 GNAZ GPBAR1 GRIK2 GRM3 GRP H2AX HECTD2 HNRNPA0 HNRNPH3 HSP90AA1 HSPH1 ID4 IGFBP5 ILDR2 ILF3 KCNK10 KIAA1755 KMT2A KNTC1 KPNB1 LOXL4 LRRIQ1 LSAMP LUC7L3 MARCHF6 MCM2 MDM4 MEF2C MEX3A MMRN1 MSI2 MSL1 MYBL1 MYBPC1 NALF1 NAV1 NCALD NEO1 NHLRC3 NIN NOS2 NPR3 NR2F1 NR2F2 NRG1 NRIP1 NRP2 NUCKS1 OMD ONECUT2 PAN2 PBX3 PCDH8 PCDH9 PCM1 PDE1B PEG3 PGAP1 PHIP PLCB4 PLEKHG1 PLXNC1 PNN POLA1 POU3F2 PPARGC1A QSER1 RFX4 RNF157 ROBO1 SALL4 SASH1 SCN1A SFPQ SLC25A37 SLC4A7 SMC4 SMOC1 SOX1 SOX5 SPAG5 SULF1 TAGLN3 TARBP1 TCF12 THBS3 TIAM1 TKTL1 TMEM132C TOP2A TPBG TRIL TRPM3 TTC28 TTL WLS WNK3 WNT2B YLPM1 ZBTB16 ZEB2 ZFHX3 ZNF117 ZNF462 ZNF503 ZNF704 ZNRF3 ZSWIM6

Column: 13059_2018_1426_MOESM6_ESM.xlsx-marker-cluster_6
Caption: (column) are ordered according to the pseudotime development. Genes are listed in Additional file **6**  Table S5. List of genes used in Fig. 4b for heatmap. (XLSX 38 kb)
Genes (101): ACO1 ACTA1 ADM ALDOA AP1M2 APCDD1L APELA APRT BSPRY C14orf119 CDH1 CDK2AP2 CHGA CISD3 CLDN7 CLDND1 COMMD5 COPS6 CRB3 CRIPTO CUZD1 CYP2S1 DHCR7 DHRS3 DMKN DPM2 ECH1 ECI2 EIF4EBP1 EIF5A ESRP1 FBLIM1 FDFT1 GAL GCK GDF3 GFUS GSDMD GSTP1 HAX1 HIGD1A HMOX2 ICA1 IDH1 IDO1 IFITM1 IFITM2 IFITM3 KIAA0040 KRTCAP3 LAD1 LCK LDHA MARVELD3 MCRIP2 MFSD2A MLF2 MSMO1 MSRB1 MT1G MT1H MYL12A MYOZ3 NINJ1 NME4 NQO1 PDLIM1 PDPN PEPD PFN1 PHGDH PIN1 PIPOX PLA2G4C PLPP2 POLR2C POLR2E PRR13 PYCARD RAB20 RAB25 RARRES2 RBM47 SCAMP2 SH2D3A SH3GL3 SLC17A9 SLC18B1 SLC25A1 SRA1 SYNGR1 TIMM22 TNFRSF12A TPI1 TRIML2 TSPO UBL7 VLDLR WFDC2 YIF1A ZNRD2

Column: 13059_2018_1426_MOESM3_ESM.xlsx-sheet1-gene
Caption: (Transgen). The diluted cDNA was used as temples in qPCR (ChamQ SYBR qPCR Master Mix-Q**3**)  Table S2. qPCR primer. (XLSX 47 kb)
Genes (9): ACTB CD24 DNMT3B DUSP6 KLF4 TBX3 ZIC2 ZIC3 ZIC5

Column: 13059_2018_1426_MOESM8_ESM.xlsx-Sheet1-endothelial_cell
Caption: b Heatmaps show TFs expression dynamics during differentiation. Genes are listed in Additional file **8**  Table S7. List of genes used in Fig. 5b for heatmaps. (XLSX 43 kb)
Genes (45): ATF6B BMAL2 CDIP1 ETV1 ETV4 FEZF1 HES6 HINFP LHX4 MLX NR1H3 NR5A2 OTX2 PRDM14 RORB SNAPC4 SOX2 TOX ZFHX2 ZIC3 ZIK1 ZNF114 ZNF17 ZNF19 ZNF232 ZNF234 ZNF239 ZNF304 ZNF34 ZNF398 ZNF415 ZNF483 ZNF490 ZNF496 ZNF528 ZNF57 ZNF574 ZNF589 ZNF614 ZNF691 ZNF695 ZNF891 ZSCAN10 ZSCAN2 ZSCAN22

Column: 13059_2018_1426_MOESM8_ESM.xlsx-Sheet1-Unnamed_1
Caption: b Heatmaps show TFs expression dynamics during differentiation. Genes are listed in Additional file **8**  Table S7. List of genes used in Fig. 5b for heatmaps. (XLSX 43 kb)
Genes (205): AEBP2 AFF4 ARID2 ARID5B ASH1L BACH2 BAZ2A BNC1 BNC2 CBFB CERS6 CREB3L1 CREB5 CREBZF DACH2 DMTF1 EGR1 EGR2 EGR3 ELF1 ELK3 ELK4 EOMES ERG ESRRG ETS1 ETS2 ETV2 ETV3 FLI1 FOS FOSB FOXA2 FOXF2 GATA2 GATA3 GATA4 GATAD2B GZF1 HAND1 HAND2 HDX HES1 HEY2 HHEX HLX HMBOX1 HMGB2 HMGXB3 HMGXB4 HOXA11 HOXA13 HOXA3 HOXA5 HOXB5 ID1 ID2 ID4 IKZF1 IRX3 ISL1 JUN KDM5A KLF11 KLF2 KLF3 KLF6 KLF7 LIN28B MECOM MECP2 MEF2A MEF2C MEF2D MEIS1 MEIS2 MESP1 MGA MLXIP MNT MTF1 MXD1 MYNN MZF1 NFATC1 NFATC3 NFIB NFKB1 NFX1 NFYA NKRF NR1D2 NR2F1 NR3C1 PLAGL1 PPARA PRDM1 PRDM10 PROX1 PRRX1 PURA RARB RCOR1 RCOR3 REST RFX3 RXRA SATB1 SIM2 SMAD2 SMAD6 SMAD9 SOX17 SOX5 SOX7 SOX9 SP6 SP8 STAT2 TAL1 TBX3 TBX4 TBX6 TCF21 TCF4 TCF7 TEAD1 TFCP2L1 TGIF2 THAP5 THRA TP53 TSC22D2 TSHZ1 TSHZ3 USF3 VENTX ZBED6 ZBTB1 ZBTB16 ZBTB20 ZBTB37 ZBTB40 ZBTB43 ZBTB48 ZEB1 ZEB2 ZFHX3 ZFP30 ZFP90 ZFP91 ZHX3 ZKSCAN1 ZNF136 ZNF140 ZNF160 ZNF181 ZNF182 ZNF197 ZNF211 ZNF251 ZNF254 ZNF331 ZNF354B ZNF362 ZNF37A ZNF391 ZNF407 ZNF419 ZNF43 ZNF431 ZNF442 ZNF484 ZNF500 ZNF502 ZNF521 ZNF569 ZNF585A ZNF596 ZNF600 ZNF611 ZNF629 ZNF641 ZNF654 ZNF655 ZNF664 ZNF665 ZNF701 ZNF737 ZNF740 ZNF75A ZNF75D ZNF773 ZNF782 ZNF808 ZNF813 ZNF829 ZNF836 ZNF84 ZNF841 ZNF844 ZNF850 ZSCAN20 ZSCAN9 ZXDA

Column: 13059_2018_1426_MOESM8_ESM.xlsx-Sheet1-Unnamed_2
Caption: b Heatmaps show TFs expression dynamics during differentiation. Genes are listed in Additional file **8**  Table S7. List of genes used in Fig. 5b for heatmaps. (XLSX 43 kb)
Genes (116): ADNP ATOH8 BAZ2B CDC5L CDX1 CDX2 DLX5 E2F8 EBF1 ELF2 EMX2 EPAS1 ETV5 EVX1 FOXA1 FOXA3 FOXC1 FOXJ2 FOXO1 FOXO3 FOXP1 GLI3 GRHL3 HEY1 HNF4A HOXA1 HOXB1 HOXB3 IKZF2 IRF1 IRX5 KDM5B KLF10 KLF5 KLF8 LHX9 MITF MIXL1 MSX1 MYRF NFIX PAX3 PAX6 PAXBP1 PBX3 PEG3 PKNOX2 PLAG1 PRDM6 SALL1 SALL4 SATB2 SMAD1 SOX11 SOX12 SP1 SP5 STAT5A TBXT TCF19 TEAD3 TERF2 TFAP2A TFAP2C TOX2 TOX3 TRPS1 TSHZ2 ZBED3 ZBTB21 ZBTB24 ZBTB38 ZFHX4 ZFP14 ZFP37 ZFP62 ZFX ZNF117 ZNF12 ZNF124 ZNF16 ZNF233 ZNF236 ZNF266 ZNF276 ZNF282 ZNF292 ZNF320 ZNF324 ZNF334 ZNF343 ZNF354A ZNF383 ZNF396 ZNF408 ZNF429 ZNF44 ZNF445 ZNF471 ZNF524 ZNF532 ZNF557 ZNF558 ZNF566 ZNF567 ZNF623 ZNF681 ZNF689 ZNF699 ZNF71 ZNF746 ZNF749 ZNF76 ZNF792 ZNF92 ZSCAN30

Column: 13059_2018_1426_MOESM8_ESM.xlsx-Sheet1-muscle_cell
Caption: b Heatmaps show TFs expression dynamics during differentiation. Genes are listed in Additional file **8**  Table S7. List of genes used in Fig. 5b for heatmaps. (XLSX 43 kb)
Genes (61): ARID5A BCL11A BMAL2 CUX2 E2F1 E2F2 ETV1 ETV4 ETV5 ETV6 FEZF1 FOXA3 FOXO1 HES6 HEYL IRX2 KAT7 MLX MYCL NR6A1 OTX2 OVOL2 PARP1 POU2F2 PRDM14 RELB RORB SNAPC4 SOX2 SOX3 TCF19 THAP11 TOX TOX3 ZBTB8B ZFHX2 ZFP69B ZIC2 ZIC3 ZIC5 ZNF101 ZNF114 ZNF134 ZNF215 ZNF232 ZNF239 ZNF253 ZNF398 ZNF483 ZNF485 ZNF486 ZNF57 ZNF574 ZNF589 ZNF620 ZNF732 ZNF766 ZNF770 ZNF878 ZSCAN10 ZSCAN2

Column: 13059_2018_1426_MOESM8_ESM.xlsx-Sheet1-Unnamed_4
Caption: b Heatmaps show TFs expression dynamics during differentiation. Genes are listed in Additional file **8**  Table S7. List of genes used in Fig. 5b for heatmaps. (XLSX 43 kb)
Genes (324): AFF4 ALX1 ARID4A ARX ASH1L BACH2 BAZ2A BAZ2B BHLHE40 BNC1 BNC2 CBFB CERS6 CREB3L1 CREB3L3 CREBZF DACH2 DLX5 E2F5 E4F1 EBF1 EBF3 EGR1 EGR3 ELF1 ELF3 ELK3 EPAS1 ERG ESR2 ETS1 ETS2 ETV2 ETV3 EVX1 FLI1 FOS FOSB FOXA1 FOXA2 FOXF2 FOXO3 FOXP1 GATA2 GATA3 GATA4 GATAD2B GBX2 GON4L GRHL1 GZF1 HAND1 HAND2 HBP1 HDX HES1 HHEX HLX HMBOX1 HMGB2 HMGXB3 HNF4A HOXA11 HOXA13 HOXA2 HOXA5 HOXB3 HOXB5 HSF2 ID1 ID2 ID4 IKZF1 IKZF2 IRF1 IRF7 IRX3 IRX6 ISL1 JUN KDM5A KDM5B KDM5C KLF11 KLF12 KLF13 KLF2 KLF3 KLF4 KLF5 KLF6 KLF7 LBX2 LHX5 LZTR1 MAF MBD1 MECOM MECP2 MEF2D MEIS1 MEIS2 MESP1 MGA MIER3 MITF MLLT10 MSX1 MTF1 MXD1 MXD3 MXI1 MYRF NFATC1 NFATC3 NFATC4 NFE2 NFIL3 NR2C1 NR2C2 NR2F1 NR3C1 NRF1 OSR1 PAXBP1 PKNOX2 PLAG1 PLAGL1 POU5F2 PPARA PRDM1 PRDM15 PRDM16 PRDM6 PRRX1 PURA RARB RCOR1 RCOR3 REL RELA RLF RXRA SATB1 SATB2 SETDB1 SETDB2 SMAD1 SMAD2 SMAD6 SMAD9 SOX17 SOX4 SOX5 SOX7 SOX9 SP2 SP6 STAT5A STAT6 TAL1 TBX3 TBX4 TBXT TCF12 TCF21 TCF4 TCF7 TEAD1 TERF2 TFAP2A THAP6 THRA TSC22D2 TSHZ1 TSHZ2 TSHZ3 TULP3 VENTX ZBED6 ZBTB1 ZBTB16 ZBTB2 ZBTB20 ZBTB4 ZBTB40 ZBTB41 ZBTB42 ZBTB43 ZEB1 ZEB2 ZFHX3 ZFP1 ZFP90 ZFP91 ZFX ZHX3 ZKSCAN1 ZKSCAN2 ZKSCAN5 ZKSCAN8 ZNF10 ZNF12 ZNF124 ZNF133 ZNF135 ZNF136 ZNF141 ZNF16 ZNF160 ZNF181 ZNF182 ZNF189 ZNF197 ZNF200 ZNF224 ZNF226 ZNF234 ZNF248 ZNF254 ZNF266 ZNF276 ZNF283 ZNF285 ZNF292 ZNF300 ZNF320 ZNF331 ZNF333 ZNF334 ZNF335 ZNF33A ZNF34 ZNF343 ZNF35 ZNF350 ZNF354A ZNF354B ZNF362 ZNF383 ZNF397 ZNF407 ZNF41 ZNF416 ZNF417 ZNF418 ZNF425 ZNF426 ZNF43 ZNF430 ZNF431 ZNF44 ZNF440 ZNF442 ZNF444 ZNF445 ZNF449 ZNF454 ZNF460 ZNF469 ZNF473 ZNF484 ZNF500 ZNF507 ZNF512B ZNF514 ZNF528 ZNF529 ZNF536 ZNF548 ZNF550 ZNF552 ZNF555 ZNF562 ZNF563 ZNF565 ZNF567 ZNF573 ZNF583 ZNF585A ZNF587 ZNF594 ZNF596 ZNF597 ZNF600 ZNF611 ZNF615 ZNF621 ZNF627 ZNF629 ZNF630 ZNF641 ZNF654 ZNF655 ZNF660 ZNF664 ZNF682 ZNF697 ZNF70 ZNF701 ZNF708 ZNF730 ZNF75A ZNF75D ZNF764 ZNF776 ZNF780A ZNF780B ZNF785 ZNF790 ZNF792 ZNF800 ZNF808 ZNF813 ZNF829 ZNF837 ZNF84 ZNF846 ZNF852 ZNF92 ZSCAN20 ZSCAN21 ZSCAN5A ZXDB

Column: 13059_2018_1426_MOESM8_ESM.xlsx-Sheet1-Unnamed_5
Caption: b Heatmaps show TFs expression dynamics during differentiation. Genes are listed in Additional file **8**  Table S7. List of genes used in Fig. 5b for heatmaps. (XLSX 43 kb)
Genes (129): ADNP ALX4 ARID2 ARID5B ATOH8 CARF CDC5L CDX1 CDX2 CREB5 DMTF1 ELF2 ELK4 EOMES FOXC1 FOXC2 FOXJ2 FOXK2 FOXP2 GLI2 GLI3 GMEB2 HEY1 HMGXB4 HOXA1 HOXA3 HOXB1 IRX5 KLF1 KLF8 LIN28B MEF2A MEF2C MESP2 MIXL1 MLXIP MNT MZF1 NFIX NFX1 NFYA NR1D2 NR4A2 PAX3 PBX2 PBX3 PEG3 POU3F2 PRDM5 PROX1 REST RFX2 RFX3 SALL1 SALL4 SMARCC2 SOX11 SOX12 SP1 SP5 STAT2 STAT5B TEAD3 TFAP2B TFAP2C TGIF2 THAP5 TRPS1 ZBTB14 ZBTB17 ZBTB25 ZBTB26 ZBTB37 ZBTB38 ZBTB8A ZFHX4 ZFP14 ZFP30 ZFP69 ZHX1 ZNF100 ZNF112 ZNF117 ZNF132 ZNF154 ZNF169 ZNF175 ZNF180 ZNF184 ZNF211 ZNF225 ZNF233 ZNF236 ZNF26 ZNF263 ZNF264 ZNF282 ZNF324 ZNF367 ZNF37A ZNF396 ZNF429 ZNF433 ZNF441 ZNF470 ZNF471 ZNF493 ZNF506 ZNF521 ZNF532 ZNF557 ZNF558 ZNF570 ZNF577 ZNF584 ZNF585B ZNF587B ZNF606 ZNF700 ZNF710 ZNF713 ZNF740 ZNF746 ZNF768 ZNF773 ZNF778 ZNF850 ZSCAN12 ZSCAN9

Column: 13059_2018_1426_MOESM8_ESM.xlsx-Sheet1-stromal_cell
Caption: b Heatmaps show TFs expression dynamics during differentiation. Genes are listed in Additional file **8**  Table S7. List of genes used in Fig. 5b for heatmaps. (XLSX 43 kb)
Genes (69): ARID5A BHLHE41 BMAL1 BMAL2 CDX4 CUX2 DMRTA1 E2F2 ETV1 ETV4 FEZF1 HES6 HEYL HINFP LHX4 MLX NR1H3 NR5A2 OTX2 OVOL2 PRDM14 RELB RORB SNAPC4 SOX13 SOX2 TEF THAP1 THAP11 THAP8 TOX ZBTB8B ZFHX2 ZFP1 ZFP69B ZIC2 ZIK1 ZNF107 ZNF114 ZNF17 ZNF215 ZNF232 ZNF239 ZNF253 ZNF34 ZNF398 ZNF415 ZNF483 ZNF485 ZNF543 ZNF57 ZNF574 ZNF576 ZNF589 ZNF599 ZNF620 ZNF691 ZNF695 ZNF732 ZNF74 ZNF770 ZNF835 ZNF852 ZNF875 ZNF878 ZNF891 ZSCAN10 ZSCAN16 ZSCAN2

Column: 13059_2018_1426_MOESM8_ESM.xlsx-Sheet1-Unnamed_7
Caption: b Heatmaps show TFs expression dynamics during differentiation. Genes are listed in Additional file **8**  Table S7. List of genes used in Fig. 5b for heatmaps. (XLSX 43 kb)
Genes (129): BCL6 BNC1 CARF CBFB CREB3L1 CREB3L3 DMTF1 EBF3 EGR2 EGR3 ELK3 EOMES ESRRG FOSB GMEB1 GON4L HBP1 HMBOX1 HOMEZ HOXA13 HOXA2 HOXB5 IKZF4 ISL1 KDM5C KLF10 KLF11 KLF2 KLF3 KLF4 KLF6 LZTR1 MAF MBD1 MECP2 MESP2 MGA MLLT10 MTF1 MXD1 MXI1 NFATC2 NFATC4 NR2C1 NR2C2 NR2F1 OLIG3 PKNOX2 POU3F2 POU5F2 PRDM1 PRDM5 RARB RBAK RFX2 RFX4 SETDB2 SIX3 SMAD9 SOX1 SOX21 STAT6 TAL2 TCF21 TCF7 THAP6 TSHZ3 VENTX ZBED6 ZBTB11 ZBTB2 ZBTB4 ZBTB41 ZBTB42 ZBTB6 ZEB1 ZFHX3 ZFP90 ZNF112 ZNF133 ZNF189 ZNF197 ZNF200 ZNF222 ZNF25 ZNF254 ZNF331 ZNF350 ZNF354B ZNF37A ZNF383 ZNF396 ZNF397 ZNF404 ZNF418 ZNF426 ZNF43 ZNF430 ZNF449 ZNF469 ZNF514 ZNF548 ZNF559 ZNF584 ZNF596 ZNF606 ZNF621 ZNF629 ZNF641 ZNF660 ZNF697 ZNF70 ZNF701 ZNF75A ZNF764 ZNF776 ZNF780A ZNF780B ZNF799 ZNF800 ZNF81 ZNF813 ZNF816 ZNF841 ZNF846 ZNF879 ZNF92 ZSCAN20 ZSCAN21

Column: 13059_2018_1426_MOESM8_ESM.xlsx-Sheet1-Unnamed_8
Caption: b Heatmaps show TFs expression dynamics during differentiation. Genes are listed in Additional file **8**  Table S7. List of genes used in Fig. 5b for heatmaps. (XLSX 43 kb)
Genes (276): ADNP AFF4 ARID2 ARID4A ARID5B ARX ASH1L ATOH8 BACH2 BAZ2A BAZ2B BNC2 CASZ1 CDX1 CDX2 CERS6 CREB5 CREBZF DACH2 DLX5 EBF1 EGR1 ELF1 ELF2 ELF3 ELK4 EPAS1 ETS1 ETS2 ETV5 EVX1 FLI1 FOS FOXA1 FOXA2 FOXB1 FOXC1 FOXF2 FOXJ2 FOXK2 FOXO3 FOXP1 FOXP2 GATA2 GATA3 GATA4 GLI2 GLI3 GRHL3 GZF1 HAND1 HAND2 HES1 HEY1 HHEX HLX HMGB2 HMGXB4 HNF4A HOXA1 HOXA11 HOXA3 HOXB1 HOXB3 HSF2 ID1 ID2 ID4 IKZF2 IKZF5 IRF1 IRX2 IRX3 IRX5 JUN KDM5A KDM5B KLF12 KLF5 KLF8 LHX9 LIN28B MAFB MECOM MEF2A MEF2C MEIS1 MEIS2 MEIS3 MIER3 MITF MIXL1 MLXIP MNT MSX1 MYRF MYT1 MZF1 NFATC1 NFATC3 NFIX NFYA NR1D2 NR3C1 NR4A3 PAX3 PAX6 PAXBP1 PBX3 PEG3 PLAG1 PLAGL1 PPARA PRDM6 PROX1 PRRX1 PURA RCOR1 RCOR3 REL REST RFX3 RFX7 RLF RXRA SALL1 SALL3 SALL4 SATB1 SATB2 SIM2 SMAD1 SMAD2 SMAD6 SMARCC2 SOX11 SOX12 SOX17 SOX4 SOX5 SOX9 SP1 SP5 SP8 STAT2 TBX3 TBX4 TBXT TCF12 TCF19 TCF4 TEAD1 TEAD3 TERF2 TFAP2A TFAP2B TFAP2C TGIF2 THAP5 THAP9 THRA TOX2 TP53 TRERF1 TRPS1 TSC22D2 TSHZ1 TSHZ2 USF3 ZBTB1 ZBTB16 ZBTB17 ZBTB20 ZBTB21 ZBTB24 ZBTB26 ZBTB37 ZBTB38 ZBTB43 ZBTB48 ZBTB8A ZEB2 ZFHX4 ZFP14 ZFP30 ZFP37 ZFP62 ZFP91 ZFX ZHX1 ZHX3 ZKSCAN1 ZKSCAN8 ZNF10 ZNF100 ZNF117 ZNF12 ZNF124 ZNF136 ZNF16 ZNF160 ZNF181 ZNF184 ZNF224 ZNF225 ZNF226 ZNF227 ZNF236 ZNF26 ZNF263 ZNF264 ZNF266 ZNF276 ZNF282 ZNF292 ZNF320 ZNF324 ZNF334 ZNF343 ZNF362 ZNF382 ZNF391 ZNF41 ZNF419 ZNF429 ZNF431 ZNF439 ZNF44 ZNF440 ZNF445 ZNF471 ZNF484 ZNF493 ZNF500 ZNF506 ZNF521 ZNF524 ZNF532 ZNF557 ZNF558 ZNF567 ZNF569 ZNF583 ZNF585A ZNF587 ZNF587B ZNF595 ZNF611 ZNF623 ZNF654 ZNF655 ZNF664 ZNF671 ZNF674 ZNF699 ZNF700 ZNF713 ZNF740 ZNF746 ZNF75D ZNF76 ZNF773 ZNF778 ZNF782 ZNF785 ZNF789 ZNF829 ZNF836 ZNF84 ZNF844 ZNF85 ZNF850 ZSCAN30 ZSCAN9 ZXDA ZXDC
